Paper: PMC5697576
Source: Rummagene, which extracts columns of genes from supplementary tables. Genes are given as human symbols even where the study used another organism, and not in the table's order.

Column: CEN-87-557-s003.docx-0-Unnamed_0
Caption: and EC (776 genes) endometrial specimens relative to control nonmalignant endometrium (Figure 1A‐D, Tables **S1**)  Click here for additional data file
Genes (78): PLVAP NCEH1 C1QTNF7 RSPH1 COL9A1 CRIPTO SDK2 VNN1 HLA-DQA1 PKHD1L1 PNMA8A TOGARAM2 CFD VWDE SLPI IQUB RSPH4A SMOC2 ADAMTS5 NQO1 CFAP52 CIMAP3 DNAH12 INHBB CFAP65 KNDC1 FOXJ1 VLDLR PLCE1 SEMA3B FHAD1 TLL1 LGR5 DNAH2 KRT5 IFI6 ASS1 DST TMEM232 DUOX1 CCDC17 CIBAR2 TPPP3 RXFP1 KIF19 SHISA6 TEKT2 ZMYND10 ERBB4 MS4A8 FGF1 GJB2 SLFN13 KCNE1 VGLL3 CILP CFAP206 ESPN ENKUR BAIAP2 IFI27 DYDC2 DZIP1L DNAH6 MUC16 DNAJC15 CFAP43 F13A1 COL14A1 IGF2 CHL1 PTCH2 APOD DNAH10 CFAP45 FLT1 AGR3 CYP1B1
